Paper: PMC8561917
Gene lists read by software from the paper's tables and supplementary files (Rummagene). Names were converted to human gene symbols, whatever the organism studied; row order is not kept.

Column: 12876_2021_Article_1984.nxml--Gene_markers
Caption: MKI67 levels with TIIC gene markers in LIHC and noncarcinoma tissues using GEPIA2 (Table **3**)  The correlations of MKI67 with immune cell gene markers for LIHC by GEPIA2P valueCD8ACD8BCD6CD3DCD3ESH2D1ATRAT1CD3GCD2CD19FCRL2KIAA0125TNFRSF17SPIBPNOCCD79ACD86CD115(CSF1R)CD68IL10IRF5COX2(PTGS2)CD163MS4A4AFPR1SIGLEC5CSF3RFCGR3BCEACAM3CD116(ITGAM)CCR7SELLIL7RCD69ITGAECXCR6MYADMTIM-3(HAVCR2)PD-1 (PDCD1)TIGITLAG3CXCL13LAYNFOXP3IL2RACTLA4CCR8TNFRSF9
Genes (43): CCR7, CCR8, CD163, CD19, CD2, CD3D, CD3E, CD3G, CD6, CD68, CD69, CD79A, CD86, CD8A, CD8B, CEACAM3, CSF3R, CTLA4, CXCL13, CXCR6, FCGR3B, FCRL2, FOXP3, FPR1, IL10, IL2RA, IL7R, IRF5, ITGAE, LAG3, LAYN, MS4A4A, MYADM, OCA2, PNOC, SELL, SH2D1A, SIGLEC5, SPIB, TIGIT, TNFRSF17, TNFRSF9, TRAT1
